Paper: PMC8253262
Source: Rummagene, which extracts columns of genes from supplementary tables. Genes are given as human symbols even where the study used another organism, and not in the table's order.

Column: Table_2.xlsx-Sheet1-Unnamed_1
Caption: and cytochrome c oxidase subunit II (COX2). The common gene list is included in **Supplementary Table 2**  Click here for additional data file
Genes (85): ALOX5, CDK8, CSF3, OXCT1, NOD2, TIRAP, UCP3, FEZF2, HP, MCL1, CFB, HADHB, SSR1, HSPA8, IRF1, CCL20, MAFF, ACLY, TAOK3, CCR5, BCL2A1, SPP1, IL1B, CMBL, C4A, ACTB, YES1, CXCL16, ACOT1, BIRC3, CACNA2D1, BCL2, CCL3, CD14, DNTT, EHHADH, TF, BAX, RELA, ACSL1, PTGS1, OSTF1, CSF2, GNAS, LPO, SLC18A2, CALM2, RORA, FOS, DUSP1, MAP2K7, CEBPB, DCDC2, BID, PLAT, TLR2, C5AR1, STAT3, CXCL8, CCL5, IL12B, GADD45B, SAA1, CDKL5, B2M, LY96, MAP3K8, PRKDC, FGF2, PLCE1, NCF4, NFKBIZ, ETV6, AHCY, C3, RELB, IL6, BFSP1, AKT3, GPD1, S100A8, LY75, TP53, VRK2, TLR4

Column: Table_4.xlsx-Total_SNPs-Total_number_of_SNPs_and_indels_mapped_to_each_gene; Table_4.xlsx-Details_of_SNPs_and_Indels-Details_of_identified_SNPs_and_inDels_for_each_gene; Table_1.docx-0-Gene_Symbol
Caption: (ACOT1), SAA3, MBLA, and Orosomucoid 1 (AGP), there was no SNP and indel mapping. **Supplementary Table 4**  Click here for additional data file
Genes (99): BIRC3, HGF, ETS2, BID, LY96, CEBPB, BRCA1, APP, ALOX5, CSF2, CCL20, CDK8, OSTF1, TLR2, LTF, MCL1, PLCE1, S100A8, LPO, RBMS1, C3, CD14, SELP, EHHADH, FEZF2, CCL3, BFSP1, IL1B, ETV6, MAP2K7, SSR1, FOS, CDKL5, GPD1, NOD2, TAOK3, HSPA8, TLR4, B2M, AKT3, IRF1, DNTT, BCL2, SPP1, RELB, ACSL1, YES1, CCL5, BAX, PRKDC, AHCY, CACNA2D1, CSF3, VRK2, CCR5, HP, TACC3, TF, ACTB, IL12B, C5AR1, CD46, SLC18A2, SAA1, TIRAP, OXCT1, GADD45B, HADHB, LY75, PTGS2, STAT3, CFB, RORA, RELA, MAFF, PTGS1, LBP, BCL2A1, CALM2, NFKBIZ, ATP5MK, MAP3K8, NCF4, BTG1, C4A, CP, ACOT1, GNAS, CXCL16, ACLY, DUSP1, CXCL8, PLAT, DCDC2, UCP3, FGF2, IL6, MMP9, TP53

Column: fvets-08-593871.nxml--Gene_name
Caption: were computed. These scores along with other parameters of these genes are shown in **Table 4**  List of genes showing PPI scores >10 identified through MCODE and CentiScapeACAA2ACAA1ACADMMCCC1EHHADHHADHAACAD8ACADLGCDHIVDPCCBHMGCLHMGCLL1ACOX3ACOX1MCCC2HADHBHIBCHACAT1ACAT2ACADSACADVLACADSBABATACLYACSL1HIBADHHMGCRCS/Citrate Synthase MitochondrialOXCT1MECRHMGCS2AACS
Genes (32): HMGCS2, ACOX1, GCDH, ACAA2, ABAT, PCCB, HMGCR, ACSL1, HMGCLL1, AACS, OXCT1, ACOX3, HIBADH, ACADM, HMGCL, ACADS, ACAA1, HADHB, ACAT2, ACADSB, ACADVL, ACAD8, MCCC2, ACADL, HADHA, ACLY, EHHADH, HIBCH, MECR, ACAT1, MCCC1, IVD
